Source: Rummagene, which extracts columns of genes from supplementary tables. Genes are given as human symbols even where the study used another organism, and not in the table's order.

Genes (20): LIF, CXCL9, CSF2, CSF1, IL7, IL4, CALCA, IL2, IL13, VEGFA, IL3, IL15, IL10, IL9, CCL2, IL17A, IL6, IL5, CCL5, CSF3
Column: Table_1.docx-0-Table_S1_Compound-induced_cytokine_production_from_MC_9_mast_cells; Table_1.docx-1-Table_S2_Compound-induced_cytokine_production_from_LA-4_lung_epithelial_cells; Table_1.docx-2-Table_S3_Compound-induced_cytokine_production_from_J774A_1_monocyte_macrophages; Table_1.docx-3-Table_S4_Compound-induced_cytokine_production_from_JAWSII_monocyte_dendritic_cells
Caption: cell types including MC/9, JAWSII (Figure 1), macrophages (J774A.1), and lung epithelial cells (LA-4) (**Supplementary Tables 1–4**)  Click here for additional data file

Paper: PMC8461742
